Paper: PMC12406198
Gene lists read by software from the paper's tables and supplementary files (Rummagene). Names were converted to human gene symbols, whatever the organism studied; row order is not kept.

Column: jm5c01558_si_001.pdf-3-Unnamed_0
Genes (8): C7 C6 C12orf57 C9 C2 C4A C3 C5
